Paper: PMC4066943
Source: Rummagene, which extracts columns of genes from supplementary tables. Genes are given as human symbols even where the study used another organism, and not in the table's order.

Column: MI2014-507208.pdf-2-Gene
Genes (5): ABCA1, NLRP3, MMP9, ABCG1, MMP2
